Paper: PMC4986620
Source: Rummagene, which extracts columns of genes from supplementary tables. Genes are given as human symbols even where the study used another organism, and not in the table's order.

Column: dmd.116.069849.nxml--Unnamed_0
Caption: and the 10 P450s at the mRNA, protein, and activity levels. As shown in **Table 3**  Correlation between POR and P450 at mRNA, protein, and activity levels (n = 100)CYP1A2CYP2A6CYP2B6aCYP2C8CYP2C9CYP2C19bCYP2D6CYP2E1CYP3A4CYP3A5
Genes (10): CYP1A2 CYP2A6 CYP2B6 CYP2C19 CYP2C8 CYP2C9 CYP2D6 CYP2E1 CYP3A4 CYP3A5
